Paper: PMC11170814
Source: Rummagene, which extracts columns of genes from supplementary tables. Genes are given as human symbols even where the study used another organism, and not in the table's order.

Column: 11658_2024_600_MOESM2_ESM.xlsx-Supplementary_Table_7-Mito-DEGs_in_all_Ex
Genes (137): ACO2, ACOT7, ADCY10, ARG2, ASPNAT, ATP5F1A, ATP5F1B, ATP5F1C, ATP5F1D, ATP5F1E, ATP5IF1, ATP5MC1, ATP5MC2, ATP5MC3, ATP5ME, ATP5MF, ATP5MG, ATP5MJ, ATP5MK, ATP5PD, ATP5PF, ATP5PO, AURKAIP1, BCKDHB, BDH1, BLOC1S1, BNIP3, CHCHD10, CHCHD2, CKMT1A, COQ4, COX14, COX17, COX4I1, COX5A, COX5B, COX6A1, COX6B1, COX6C, COX7A1, COX7A2, COX7B, COX7C, COX8A, COXFA4, CPT1C, DCXR, ECHDC2, FASN, FDPS, FHIT, FIS1, FKBP8, FTH1, GDAP1, GHITM, GLS, GPX4, GUK1, HAGH, HIBCH, HINT1, HSPE1, IDH3G, IDI1, IMMP2L, IMMT, ISCU, LDHB, MAIP1, MGST3, MICOS10, MICOS13, MRPS21, MT-ND1, MTCH1, MTFMT, NDUFA1, NDUFA11, NDUFA12, NDUFA13, NDUFA3, NDUFA8, NDUFAB1, NDUFB1, NDUFB10, NDUFB11, NDUFB2, NDUFB3, NDUFB4, NDUFB6, NDUFB7, NDUFB8, NDUFB9, NDUFC1, NDUFC2, NDUFS2, NDUFS5, NDUFS6, NDUFS8, NDUFV1, NGRN, OGDHL, PARK7, PDK3, PET100, PINK1, PNKD, PRDX2, PRDX5, PRELID1, PREPL, PRXL2A, RHOT2, SDHA, SDHB, SFXN5, SLC25A3, SLC25A4, SLC25A5, SLIRP, SOD1, SPG7, TOMM20, TOMM7, TUFM, UQCR10, UQCR11, UQCRB, UQCRC1, UQCRFS1, UQCRH, UQCRQ, VDAC1, VDAC3, VPS13D, ZFR

Column: 11658_2024_600_MOESM2_ESM.xlsx-Supplementary_Table_7-Unnamed_7
Genes (15): BDH1, BNIP3, COX4I1, COX6C, FHIT, HIBCH, MT-ND1, NDUFA13, PDK3, PREPL, RHOT2, SFXN5, SPG7, TOMM20, VPS13D
